Paper: PMC6835559
Gene lists read by software from the paper's tables and supplementary files (Rummagene). Names were converted to human gene symbols, whatever the organism studied; row order is not kept.

Column: EMMM-11-e10427-s003.xlsx-Table_EV2-Unnamed_2
Caption: it an unsuitable platelet marker. The remaining proteins represent our cellular quality marker panels (**Table EV2**)  Table EV2  Click here for additional data file
Genes (83): ACTB, ACTN1, ALAD, ALDOA, ANK1, APOC3, ATRN, BCHE, BLVRB, BPGM, C1RL, CA1, CA2, CAT, CAVIN2, CDH5, CFL1, CLU, CST3, DSP, ECM1, EPB41, F11, F13A1, F2, FERMT3, FGA, FGB, FGG, FLNA, GAPDH, GP1BA, GP5, GPLD1, GSN, HBA1, HBB, HBD, HBE1, HSPA8, HSPG2, ITGA2B, ITGB3, KNG1, LDHB, LTF, MAN1A1, MASP1, MMRN1, MYH9, MYL6, NIF3L1, PARVB, PFN1, PGK1, PKM, PLEK, PNP, PPBP, PRDX2, PRDX6, PROC, RAP1B, SELENBP1, SERPINA5, SERPINC1, SLC4A1, SOD1, SPTA1, SPTB, TAGLN2, TENM4, THBS1, TLN1, TMSB4X, TPI1, TPM4, TUBA1B, TUBB1, TUBB4B, VCL, WDR1, YWHAZ
